Paper: PMC3095514
Gene lists read by software from the paper's tables and supplementary files (Rummagene). Names were converted to human gene symbols, whatever the organism studied; row order is not kept.

Column: v1.xml-Table_1-L_Gene
Genes (5): BDNF CHRNA5 HYKK IREB2 LIN7C

Column: v1.xml-Table_1-R_gene
Genes (5): BDNF CHRNA5 CHRNB4 KIF18A PSMA4
